Source: Rummagene, which extracts columns of genes from supplementary tables. Genes are given as human symbols even where the study used another organism, and not in the table's order.

Genes (5): ACAD9 DAB1 FGFBP3 MAP3K3 POLQ
Column: jpm-11-00631.nxml--Gene

Paper: PMC8305658
